Paper: PMC12372985
Source: Rummagene, which extracts columns of genes from supplementary tables. Genes are given as human symbols even where the study used another organism, and not in the table's order.

Column: nihms-2102127.nxml-Table_1-Phenotype_marker
Genes (6): CD163 CD68 MRC1 CD86 PTPRC P2RY12
